Paper: PMC12864030
Gene lists read by software from the paper's tables and supplementary files (Rummagene). Names were converted to human gene symbols, whatever the organism studied; row order is not kept.

Column: 41590_2025_2397_MOESM8_ESM.xlsx-5r-DummyID; 41590_2025_2397_MOESM16_ESM.xlsx-EDF-6b-DummyID
Genes (9): ATP5PF C3 C4A C5 F2 F3 F5 F7 HMX1

Column: 41590_2025_2397_MOESM16_ESM.xlsx-EDF-6c-DummyID
Genes (5): ATP5PF F2 F3 F5 F7
